Paper: PMC3765338
Gene lists read by software from the paper's tables and supplementary files (Rummagene). Names were converted to human gene symbols, whatever the organism studied; row order is not kept.

Column: 1471-2164-14-525-S5.xls-CTGF_Genes-Symbol
Caption: genes were identified using a modified Student’s t-test and Benjamini-Hochberg correction at p < 0.0**5**  Additional file 5Genes regulated in HMCs by TGFβ. Array genes differentially regulated by TGFβ at p < 0.05  Click here for file
Genes (107): ABCA1, ACTC1, AFF4, ASPM, ATP13A3, ATP2B4, BACH1, BLTP1, CBFB, CBX5, CDC42SE2, CGGBP1, CHSY3, CMKLR2, COG3, CPD, CPEB2, CYBRD1, DDAH1, DDR2, DDX3X, ELL2, EML4, EXOC5, FAM76B, FBXO32, FBXW11, FGF2, FRS2, GAB1, GASK1B, GLS, GNA13, GNS, HACD2, HEATR1, HNRNPH1, IL6ST, ITGA8, ITPRID2, KCTD20, LANCL1, LEPR, LIN7C, LMBR1, MAML2, MBNL1, MBNL2, MED21, MET, MFAP3, MICAL2, MYLIP, NAV3, NEK9, NPPB, PCNX1, PDE4D, PHACTR2, PHLDB2, PHTF2, PIEZO2, PIK3C2A, PIP5K1A, PRKAR1A, PTBP3, PTPN11, PTPN12, PTPN21, RAB27A, RAB6A, RAB8B, RB1, RC3H2, RDH10, REEP3, RNF144B, RPAP3, SACK1H, SEPTIN7, SGMS2, SHCBP1, SKIC3, SLC39A9, SLC4A7, SLFN5, SMAD3, SNTB1, SPAG9, SPTBN1, STAM2, SYNPO2, SYTL5, TACSTD2, TASOR2, TGFB2, TGFBR1, TMTC1, TWF1, WEE1, XRCC4, ZBTB10, ZDHHC17, ZDHHC21, ZNF638, ZNF655, ZNF785

Column: 1471-2164-14-525-S2.xlsx-Sheet1-Additional_Table_2_Summary_of_actin_related_genes_with_CREB_or_E2F1_binding_sites
Caption: CREB and E**2**  Additional file 2Summary of actin related genes with CREB or E2F1 binding sites. Genes containing GO annotation of ‘actin’ and containing one or more binding sites for CREB or E2F1  Click here for file
Genes (40): ADD1, AFAP1, AIRE, ANTXR1, ARHGAP35, ARHGEF18, CDC42BPA, CLIC4, CRK, CXCR4, DLC1, DMD, DTNBP1, EPHA3, EVL, FHL2, HIP1, KLHL3, MACF1, MRTFB, MYL4, MYO10, PALLD, PDLIM7, PRLR, RAC1, RAC3, ROCK2, SNAP25, SNCA, SNTB2, SOCS2, TMOD3, TPM1, TRIOBP, UTRN, VPS16, WASF2, ZNF174, ZNF74

Column: 1471-2164-14-525-S3.xlsx-Sheet1-Additional_Table_3_Pathway_analysis_identified_hypertrophic_genes
Caption: in the change in migratory response (summarised in the table found in Additional file **3**)  Additional file 3Pathway analysis identified hypertrophic genes. Genes identified by IPA pathway analysis with functional role in cell hypertrophy  Click here for file
Genes (41): ANGPT1, BMPR2, CAMK2D, CTSC, CXCL12, EDN1, EDNRA, ELN, FABP3, HBEGF, HDAC9, HGF, HSPB2, IER3, IL6R, IL6ST, ITGB3, KLF5, LAMA4, LEPR, LMCD1, MAP2K3, MAP3K5, MYOZ2, NAB1, NOX4, NT5E, PDE5A, PDGFC, PIK3R1, PLAT, PLCB1, PRKCA, PRKG1, PTGS2, PTPN11, RGS2, RGS5, SERPINE1, SMAD7, TPM1
